Paper: PMC3018072
Source: Rummagene, which extracts columns of genes from supplementary tables. Genes are given as human symbols even where the study used another organism, and not in the table's order.

Column: v1.xml-Table_3-Gene_symbol
Genes (18): BANK1, BCL11A, BLNK, BTLA, CD19, CD200, CD22, CD38, CD40, CD72, CD79A, CD79B, EBF1, EIF5B, NIBAN3, SP110, STAP1, TCF3
